Paper: PMC12810205
Source: Rummagene, which extracts columns of genes from supplementary tables. Genes are given as human symbols even where the study used another organism, and not in the table's order.

Column: msaf329.nxml-Table_1-Gene
Genes (32): ABCB5, ABCC12, ACKR1, ACTRT2, AGMO, ANKRD39, AP3B1, ATP2B4, ATP8B4, CCL2, CCNG1, CLEC4E, CYP7A1, FOXP1, GTF3C3, HBB, HLA-B, HLA-DRB1, HOXD12, IFNG, MBL2, NEO1, NOS2, PCDH10, PTPRA, SLC11A1, SORBS2, TLR2, TLR4, TLR6, TNF, WNT5A

Column: msaf329.nxml-Table_2-Gene
Genes (50): ACE, AGMO, AGT, AGTR1, APOL1, ATP2B1, BACE2, BRCA2, CELSR1, CHEK2, CHIC2, CYP11B2, CYP17A1, FAM227A, FTO, GATA3, H3C1, HFE, HMGA2, IGFBP3, INHBB, JAG1, KLF5, LHX2, LPL, MKI67, MOV10, MSMB, NAA38, NOS3, NPR3, NSMCE2, P2RY1, PAX7, PCDHA1, PLEKHA7, PLXNC1, POU5F1B, RFX6, RREB1, SH2B3, STAT3, STAT5A, STK39, SUN2, TCF7L2, TGFB1, TP53, ZNF652, ZRANB3
